Paper: PMC7946298
Source: Rummagene, which extracts columns of genes from supplementary tables. Genes are given as human symbols even where the study used another organism, and not in the table's order.

Column: pone.0247293.s001.docx-6-S7_Table_Genes_associated_with_progression_free_survival_identified_by_Cox_regression_or_DEG_analysis_of_good_and_poor_responders_in_the_immune_cell-treated_group
Caption: 2017 were used as historical controls. Detailed information is provided in S6 Table in **S1 File**  Supplementary information.Supplemental appendix ○Method of ex vivo expansion and in vitro evaluation of immune cells○Results and discussion of ex vivo expansion and in vitro evaluation of immune cells○Imaging analysis○Using the NanoString assay to assess the transcriptomic landscape to identify the mechanism of immune cells○Historical control groupS1–S8 Tables○S1 Table. Inclusion and exclusion criteria of KCT0003815○S2 Table. Patient treatments, status, and survival information of immune cell therapy group○S3 Table. Detailed relevant demographic of participants○S4 Table. Characterization of ex-vivo-expanded autologous immune cells from patients○S5 Table. Total adverse events during clinical trial of immune cell therapy○S6 Table. Patients treatments, status and survival information with historical control○S7 Table. Genes associated with progression free survival identified by Cox regression or DEG analysis of good and poor responders in the immune cell-treated group○S8 Table. Annotation-based unsupervised evaluation of label of clustering of genes significantly associated with PFS and label with good and poor respondersS1–S15 Figures○S1 Fig. Characterization of ex-vivo-expanded immune cells. During immune cell expansion process, flow cytometry was performed for the cell populations, including NK cells (CD56+CD3–), T cells (CD56–CD3+), NKT cells (CD56+CD3+), B cells, or monocytes (CD56–CD3–) in PBMCs or immune cells; representative plots at 0, 6, 10, and 14 days (A). Representative plots for PBMCs (day 0) and immune cells (day 14) are shown for CD3/CD19 and CD14/side scattered light (SSC) cell populations (B). FACS analysis of specific T cells, marked with CD4/CD8 antibodies, is shown by gating T cells (CD3+) in PBMCs (day 0) or immune cells (day 14) (C). Represents the percentages of NK, T, and NKT cells, based on fluorescence-activated cell sorting (FACS) data and cell counting in PBMCs on 0, 6, 10, and 14 days (D). The percentages of cells in PBMCs (day 0) or immune cells (day 12) was calculated based on FACS data of figures B and C (E and G). The fold change of immune cell counts relative to PBMC counts was obtained from cell counting and cell population percentages (H). Percentages of viability of immune cells at 14 days (I).○S2 Fig. Characterization of NK ligands in ex-vivo-expanded immune cells from seven healthy donors. Representative flow cytometry histograms of activating and inhibitory NK cell receptors displayed for PBMCs (grey) or ex-vivo-expanded immune cells (white), gated as CD3–CD56+ (A). The positive percentages of NK cell receptors were measured in PBMCs (day 0) or ex-vivo-expanded immune cells (day 14) (B). Statistical comparisons are shown based on paired t-test; ns, no significance; **p ≤ 0.005, ***p ≤ 0.0005, ****p ≤ 0.00005○S3 Fig. Characterization of intracellular cytotoxicity-related proteins in ex-vivo-expanded immune cells [...]
Genes (83): DUSP2, CD69, CCND1, MELK, POLD1, CCNB1, HLA-DPB1, CD14, ITGA1, PDGFB, TNFRSF1B, MYCT1, CXCL6, TGFBR2, ICAM2, TNFRSF10C, FGF13, NRAS, AKT1, TLR2, RELN, PTPRC, LAMA1, ICAM1, THY1, WNT7B, CMKLR1, FPR1, SNCA, IL10, SGK1, FCAR, EGR1, PDZK1IP1, IL12RB2, CD5, HELLS, PECAM1, FCGR2A, DUSP1, ICAM5, MAP3K8, CLEC7A, TNFAIP3, BLK, PNOC, SOX11, EIF2B4, C7, PTGS2, MS4A4A, PLA1A, IL1B, TNFSF18, CD80, BCL6B, TREM1, STAT4, IFI27, HLA-DRA, MSH6, CCL4, CCR5, IL10RA, CXCR6, IL6, FANCA, CXCL1, IL2RA, CSF1R, CCL20, NOTCH1, RASAL1, BRD3, IL34, ADGRE1, HLA-DPA1, CCL8, TNFSF4, COL6A3, AREG, CLEC14A, SOX2
